Paper: PMC2684668
Source: Rummagene, which extracts columns of genes from supplementary tables. Genes are given as human symbols even where the study used another organism, and not in the table's order.

Column: gm47-S1.xls-E_alone_gene_level_weighted_May-Unnamed_1
Caption: additional data are available with the online version of this paper. Additional data file **1**  Additional data file 1Ratios (1 year CEE/baseline) of gene-level weighted proteins for each IPAS (log2scale), number of events identified for each unique gene and their P-values  Click here for file
Genes (599): A1BG, A2M, ABHD17A, ABI3BP, ABRACL, ADAM9, ADAMDEC1, ADAMTS1, ADAMTS13, ADAMTS6, ADAMTSL2, ADAMTSL4, ADGRG2, AFM, AGPAT3, AGT, AHCTF1, AHSG, AK1, ALCAM, ALDOA, ALDOB, ALDOC, AMBP, ANGPTL6, ANK3, ANKRD44, APC2, APCS, APLP1, APOA2, APOB, APOD, APOE, APOF, APOH, APOM, ARHGDIB, ASGR2, ASXL1, ATF6B, ATOSB, ATRN, AZGP1, AZU1, B2M, BCHE, BIN2, BIRC2, BLMH, BLTP1, BLVRB, BRD1, BST1, BTD, C1QA, C1QB, C1QC, C1R, C1RL, C1S, C2, C3, C4A, C4B, C4BPA, C4BPB, C5, C6, C7, C8A, C8B, C8G, C9, CACNA2D1, CADM1, CALR, CAMP, CAP1, CARD14, CAST, CAT, CCDC171, CCL14, CCL15, CCL16, CCL18, CCL21, CCL5, CCN2, CCN5, CD109, CD14, CD163, CD248, CD27, CD300A, CD320, CD44, CD48, CD59, CD5L, CD74, CD93, CDA, CDC23, CDH2, CEACAM1, CENPM, CFAP70, CFB, CFD, CFH, CFHR1, CFHR2, CFHR4, CFHR5, CFL1, CFP, CHGA, CHGB, CHL1, CHRDL1, CHRDL2, CHRM3, CILP2, CLEC3B, CLPS, CLU, CMA1, CMYA5, CNDP1, COL18A1, COL1A1, COL1A2, COL6A3, COLEC11, COLEC12, COLGALT1, COMP, CORO1C, CP, CPB2, CPN1, CPN2, CPT1B, CR2, CREG2, CRELD1, CRHBP, CRISP3, CRTAC1, CSF1, CSF1R, CSRP1, CST3, CST6, CTBS, CTSB, CTSD, CTSF, CTSL, CTSS, CTSZ, CXCL12, CXCL2, CXorf38, CYP39A1, CYTL1, DAB2IP, DAG1, DBH, DCBLD2, DEFA1, DEFB1, DKK3, DLC1, DLG2, DLGAP4, DMXL2, DNAH7, DPM3, DSC1, DSC3, ECM1, ECM2, EFEMP1, EGFR, EIF5A2, ENO1, ENPP2, EPHA1, ESAM, ESRP1, F10, F11, F12, F13B, F2, F5, F7, F9, FABP5, FAM3C, FBLN1, FBN1, FBN2, FBXL3, FBXO31, FCAMR, FCGBP, FCGR2A, FCGR3A, FCGR3B, FCGRT, FCMR, FCN1, FCN3, FETUB, FGA, FGB, FGFR1, FGG, FGL2, FHL1, FKBP1A, FLG, FLNA, FLNC, FLT4, FN1, FOLR2, FREM1, FST, FSTL1, FSTL3, FTCD, GAPDH, GAREM2, GART, GBA2, GC, GDF11, GDF7, GFRA2, GGT5, GLIPR2, GLRX, GM2A, GNPTG, GOLM1, GOLM2, GP1BA, GP5, GP6, GPLD1, GPR158, GPX3, GRN, GSN, GSR, GUCA2A, HABP2, HAVCR2, HBA1, HBD, HELB, HGFAC, HINT1, HIVEP2, HLA-A, HLA-B, HLA-C, HOXC11, HPR, HPX, HRG, HSF2BP, HSPG2, HTRA1, HYOU1, ICAM1, ICAM2, ICOSLG, IGF1, IGF2, IGFALS, IGFBP1, IGFBP2, IGFBP3, IGFBP4, IGFBP5, IGFBP6, IGFBP7, IL1RAP, IL6R, IMPA2, INHBC, INHBE, INPP5B, INTS8, IQSEC3, IRS2, ITGA5, ITIH1, ITIH2, ITIH3, ITIH4, IVL, JADE1, JAG1, KALRN, KCNC3, KCND1, KCNH1, KCNH5, KHDC1, KHSRP, KIAA1958, KIT, KLK6, KLKB1, KNG1, LAMP2, LCAT, LCN2, LCP1, LECT2, LEF1, LGALS1, LGALS3BP, LHB, LILRA2, LILRA3, LLGL1, LMNA, LOXHD1, LPA, LRG1, LRP2, LRP5, LRP8, LSAMP, LSP1, LTBP1, LTBP2, LTBP3, LTBP4, LTF, LUM, LYNX1, LYVE1, LYZ, MAMDC2, MANF, MANSC1, MAP7, MAPK8, MARCO, MASP1, MASP2, MBL2, MCAM, MCF2, MCMDC2, MEGF9, MEP1A, MFAP5, MICA, MIER1, MIF, MIGA1, MINPP1, MLLT11, MMP2, MMRN1, MMRN2, MPIG6B, MPO, MST1, MSTN, MTHFD1L, MYBPC3, MYH9, MYL6, NAIF1, NBL1, NCAM1, NEGR1, NEU3, NOTCH1, NOTCH2, NOTCH3, NOTCH4, NPC2, NPTX1, NTRK2, NTS, OGN, OIT3, OLFM1, OR2F1, ORM1, ORM2, PAPLN, PARK7, PCCA, PCMT1, PCOLCE, PCSK6, PCSK9, PDGFA, PDGFB, PDLIM1, PEX5L, PF4, PF4V1, PFN1, PGLYRP1, PGLYRP2, PGPEP1, PHF20, PI16, PI3, PIF1, PIGQ, PKM, PLA2G1B, PLG, PLGLB1, PLVAP, PLXNB1, PODXL, POLR3B, POM121, PON1, PPBP, PPIA, PRDX1, PRDX2, PRDX6, PRG4, PRKCSH, PRNP, PROC, PROCR, PROS1, PROZ, PRSS23, PRTG, PSAP, PSD, PSMC2, PSMD1, PSMD9, PTGDS, PTPRF, PTPRG, PTPRM, PXDN, PZP, QSOX1, RARRES2, RBP4, REC8, REG1A, REG1B, REG3A, REV1, RGMA, RHOBTB2, RIC1, RNASE1, RNASE2, RNASE4, RNASET2, RNF146, RNH1, RO60, ROBO4, RPS5, RYR3, S100A11, S100A8, S1PR3, SAMD10, SAXO1, SCARF2, SCGB3A1, SCN1A, SEC24D, SELENOP, SELL, SELP, SEMA3B, SERPINA10, SERPINA3, SERPINA4, SERPINA6, SERPINC1, SERPIND1, SERPINF1, SERPINF2, SERPING1, SFTPA1, SFTPA2, SFTPB, SH3BGRL2, SH3BGRL3, SHBG, SIRPA, SIRPB1, SLC19A1, SLC25A29, SLC39A14, SLC4A10, SLC4A7, SLC6A3, SLPI, SLURP1, SMG6, SOD1, SOD3, SPAG9, SPARC, SPARCL1, SPINK1, SPINK5, SPON1, SPP2, STAB1, STC2, STRIP1, STRIP2, STX7, SVEP1, SYCN, SYNE1, TADA3, TAGLN, TAGLN2, TFF1, TFF2, TFF3, TFPI, TGFB1, TGFBI, THBS1, THBS4, THY1, TIE1, TIMP1, TIMP2, TLL1, TLN1, TLN2, TMPRSS9, TNC, TNFRSF10C, TNFRSF12A, TNFRSF14, TNFRSF1B, TNFRSF21, TOPORS, TOR3A, TPI1, TPM4, TRAFD1, TREML1, TREML2, TRIM41, TSKU, TTC3, TTLL1, TTN, TTR, TUBA4A, TXN, TXNDC17, TXNDC5, UBE2L3, UBR1, VASN, VASP, VCAM1, VEGFC, VMO1, VNN1, VSIG4, VTN, VWF, WDR36, WFDC2, WNK4, YEATS2, ZNF630, ZNF689, ZSWIM5, ZYX

Column: gm47-S2.xls-Sheet1-Unnamed_1
Caption: Excel document showing ratios (1 year CEE/baseline) of gene-level weighted proteins for each IPAS (log**2**)  Additional data file 2Weighted gene-level proteins quantified in two or more IPAS experiments with significant ratio 1 year ET/baseline (P < 0.05)  Click here for file
Genes (114): A1BG, ABI3BP, AFM, AGT, AHSG, AMBP, APOA2, APOD, APOH, ASXL1, ATRN, B2M, C1QB, C1R, C1RL, C1S, C2, C3, C4BPA, C4BPB, C8G, C9, CACNA2D1, CADM1, CFB, CFH, CFHR1, CFHR2, CFHR5, CLEC3B, CLU, CMYA5, COL1A1, COLEC11, CP, CPN1, CPN2, CREG2, CRTAC1, CST6, CTSS, DEFA1, DLG2, ENPP2, F10, F12, F9, FBN1, FCN3, FETUB, FGG, FSTL1, FSTL3, GAREM2, GC, HABP2, HELB, HPX, ICAM1, IGF1, IGFBP1, IGFBP4, IGFBP5, IGFBP6, INHBE, ITIH4, KHDC1, KLKB1, KNG1, LGALS1, LGALS3BP, LILRA3, LRG1, LTBP1, LTF, MASP2, MBL2, MMP2, MST1, NOTCH1, NOTCH2, NOTCH3, NTRK2, PCOLCE, PCSK9, PGLYRP2, PI16, PLG, PLGLB1, PPBP, PROZ, RBP4, RIC1, ROBO4, S1PR3, SERPINA10, SERPINA6, SERPINC1, SERPINF2, SERPING1, SHBG, SLPI, SPINK5, TAGLN2, TFF3, TFPI, TGFBI, TLL1, TPM4, TRAFD1, UBR1, VASN, VNN1, VTN

Column: gm47-S3.xls-Sheet1-Unnamed_1
Caption: IPAS experiments with significant ratio 1 year ET/baseline (P < 0.05). Additional data file **3**  Additional data file 3Proteins deregulated after 1 year ET with log-ratios >1.20 or <1/1.20  Click here for file
Genes (64): A1BG, AGT, AHSG, APOA2, APOD, ASXL1, C2, CFB, CFHR5, CMYA5, COL1A1, CP, CPN1, CREG2, CTSS, DEFA1, DLG2, ENPP2, F10, F12, F9, FETUB, FGG, FSTL3, GAREM2, GC, HABP2, HELB, IGF1, IGFBP1, IGFBP4, IGFBP6, INHBE, KHDC1, KNG1, LGALS1, LGALS3BP, LRG1, LTF, MBL2, MMP2, MST1, NOTCH2, NOTCH3, PCSK9, PLG, PPBP, PROZ, RIC1, S1PR3, SERPINA6, SERPING1, SHBG, TAGLN2, TFF3, TFPI, TGFBI, TLL1, TPM4, TRAFD1, UBR1, VASN, VNN1, VTN
